Gene lists read by software from the paper's tables and supplementary files (Rummagene). Names were converted to human gene symbols, whatever the organism studied; row order is not kept.

Genes (242): RAB6B, ZC3H11A, RAD21, SERPINB5, PBXIP1, ZFAND1, TDRKH, DGKE, RPRD1B, YME1L1, DRG1, TPRKB, FKBP9, S100A6, TFIP11, S100A2, PAICS, HSF1, STAT6, RAB12, PATZ1, TIMELESS, BPTF, PROCR, MED29, SPECC1L, XPNPEP3, MTCL1, CGN, NDUFA6, SLC25A17, DDX41, SUPT5H, POFUT1, CHM, CDK5, TPM4, LAMA3, S100A4, CHAF1B, RAB21, HACL2, TPD52, AKAP8, TCF20, SACK1D, SEC14L2, HMOX1, TNS3, CLTB, OLA1, CGGBP1, TSFM, CDC5L, DLGAP4, RAB23, TMEM70, TUBAL3, ASCC2, MTA1, BROX, LIG3, ZFTRAF1, ABCB10, NOTCH3, NSF, ZNF687, STAU2, ZNF451, MSI2, OTUD6B, URGCP, PLSCR1, TBC1D15, MTPAP, UBA2, POF1B, GRP, IVL, UBE2T, H1-0, KIN, ZNF24, PDCD2L, ANP32E, NAT10, LRP1, NASP, CBX1, LRATD2, NSL1, VCPIP1, ADAM10, DCBLD2, KIAA1217, SPAG9, UPP1, S100A10, CALML5, AIDA, GNB1L, SCPEP1, PRPF3, ZBTB21, ZHX2, CAVIN3, GFUS, ZC3H15, IRS2, HNRNPA3, TTLL12, DNAJC10, RAB24, POGZ, MPP7, NDRG2, HNRNPAB, TYMS, FBXO3, ARL8B, FANCD2, PIGN, MCAT, MAL2, CARS2, UQCC1, ANXA9, COL6A1, SAMHD1, PTGES3, TXNL4A, PPFIA1, TGM2, SLC25A32, RSU1, CANX, PNPO, CAMK1D, MTMR9, WIPI1, CD2AP, TIMP3, CCDC88C, NSUN2, SELENBP1, RBMS2, XPO5, ZNF346, CDC45, NDRG1, KIAA1671, RBM17, FIP1L1, GOLPH3, PRKRA, DHTKD1, BRD4, RELCH, TRIP13, POP4, DST, TATDN1, MCM3, CAND1, GTPBP4, PMVK, WIZ, CTDP1, PITRM1, MTCL2, ATAD2, MRPS33, EEF1D, TRAPPC9, APIP, ZNF318, SNTB1, EPB41L1, NME1-NME2, CYB5A, SMCHD1, MICALL1, THG1L, NEBL, PRXL2A, C5orf22, CHD1L, GATAD2B, RALY, CD59, SUN2, ATP6V1C1, NF2, RAC2, NAPG, MBP, DHX35, CTTN, ABCB7, MCM5, EP300, CCND1, VAPA, NAGA, THEM6, PRR11, TLN2, OPTN, AKAP8L, CCDC134, AKT1, RPP38, RPRD2, NENF, S100A16, KAT7, POLDIP3, PURB, MB, S100A14, WDR44, NAXD, PLEC, PLOD2, MORC2, FBL, REEP3, SUMF1, TARS2, PRIM1, SLC12A7, BOP1, CNPY3, LLPH, ACP6, NDUFB9, TRPS1, RALGAPB, TRNT1, HRNR, TSPYL5, PICK1
Column: pgen.1001090.s005.xls-amp1143-Table_S3B_Amplified_genes_in_HCC1143_cells_of_which_the_protein_levels_are_either_two-fold_up_or_down-regulated
Caption: listed the overexpressed proteins encoded by amplified genes in HCC2218 and in HCC1143 cells (**Table S3**)  Amplified and deleted genes and matching changing proteins.(0.16 MB XLS)  Click here for additional data file

Genes (21): WASF2, CASK, PIR, NOMO2, RANBP1, DMD, ACOT9, TBL1X, PDK3, IMPDH1, PBRM1, DYNLT3, METTL1, FAM3C, MED14, CD99, MID1IP1, VPS26B, RAB9A, EBP, CKS1B
Column: pgen.1001090.s005.xls-del1143-Table_S3C_Deleted_genes_in_HCC1143_cells_of_which_the_protein_levels_are_either_two-fold_up_or_down-regulated

Genes (37): MAP2K4, ESD, CCDC25, PTK2B, DOCK5, POMP, MTMR6, KPNA3, GSTO1, DHRS3, CAB39L, HACD2, WDR1, AGRN, SSR3, SUGT1, PDIA5, SLC7A1, PLOD2, CTSB, ASAH1, MSRA, CRYL1, FDFT1, MRPL3, DNAJC13, DPYSL2, ATP1B3, GTPBP10, MBNL1, EIF2A, MAPT, CHD3, CDH1, LYAR, ITGB5, SMPDL3B
Column: pgen.1001090.s005.xls-del2218-Table_S3D_Deleted_genes_in_HCC2218_cells_of_which_the_protein_levels_are_either_two-fold_up_or_down-regulated

Paper: PMC2932691
